Paper: PMC7789314
Source: Rummagene, which extracts columns of genes from supplementary tables. Genes are given as human symbols even where the study used another organism, and not in the table's order.

Column: 12014_2020_9304_MOESM3_ESM.txt--STRING_protein
Caption: the selected differentially expressed proteins were retrieved in batches from the UniProtKB database (Release 201**3**)  Additional file 3: Table S3. PPI analysis
Genes (128): ACTN4, ADIPOQ, AFM, ALDOA, ANXA5, APOH, ARG1, ATRN, BLMH, C1S, C1orf56, C3, C4A, C4BPA, C5, C7, C8A, C8B, C8G, CASP14, CCT2, CCT6A, CCT7, CD5L, CFAP54, CFH, CFHR2, CFI, CNDP1, COL1A1, COLEC10, CP, CPN1, CTSD, DCD, DSC1, EEF1A1, EIF4A1, ENO1, EPPK1, FABP5, FCGBP, FN1, GC, GSDMA, H3C2, HABP2, HBA1, HBB, HBG1, HNRNPA1, HNRNPF, HNRNPK, HSP90B1, HSPB1, HSPE1, HSPG2, IGFALS, IGLL1, IL23R, ITIH1, ITIH2, ITIH3, JCHAIN, JUP, KLK4, KNG1, KPNB1, KRT1, KRT34, LCAT, LDHA, LGALS1, LGALS3BP, LGALS7B, LRP1, MASP1, NCCRP1, NPM1, ORM2, P4HB, PARK7, PDIA6, PKP1, PLG, PPBP, PPIA, PRDX1, PROZ, PSMA4, PSMB3, PYCARD, QSOX1, RPL10A, RPL12, RPL7A, RPL9, RPLP1, RPS13, S100A11, S100A14, S100A6, S100A7, SAA4, SBSN, SELL, SERBP1, SERPINA1, SERPINA3, SERPINA5, SERPINB12, SERPINB3, SERPIND1, SERPING1, SERPINH1, SH3GL1, SNRNP200, SPRR2A, TALDO1, TGM3, TPI1, TTN, TUBA1B, TUBB, TXN, VWF, XIRP2, YME1L1

Column: 12014_2020_9304_MOESM2_ESM.xlsx-Control_vs_Patient_Abundance-Gene_Name
Caption: serum exosome samples compared to normal control samples were identified with |Abundance Ratio ≥ **2**  Additional file 2: Table S2. List of protein quantification and differential analysis
Genes (118): A1BG, A2M, ACTA1, ACTB, AFM, AGT, AHSG, AMBP, ANPEP, ANXA11, APCS, APOA1, APOA2, APOA4, APOB, APOC1, APOC2, APOC3, APOC4, APOD, APOE, APOH, APOL1, AZGP1, BCHE, C1QA, C1QB, C1QC, C1R, C1S, C3, C4A, C4B, C4BPA, C4BPB, C5, C6, C7, C8B, C8G, C9, CD36, CD5L, CD9, CFB, CFH, CFI, CLU, CP, DCD, F11, F12, F2, FCGBP, FCN2, FCN3, FGA, FN1, FTL, GAPDH, GC, H2AC20, H2BC13, H3C1, H4C1, HBA1, HBB, HP, HPR, HPX, HRG, HSPA8, IGFALS, ITGA2B, ITGB3, ITIH1, ITIH2, ITIH4, JCHAIN, KLKB1, KNG1, LBP, LGALS3BP, LPA, LRP1, LTF, MASP1, MBL2, MME, MPO, OLFM4, ORM1, ORM2, PF4, PIGR, PON1, PPBP, PRG4, PROS1, RAP1B, S100A9, SAA4, SERPINA1, SERPINA3, SERPINA5, SERPINC1, SERPIND1, SERPINF2, SERPING1, SLC2A1, SLC4A1, STOM, TF, TFRC, TTR, VTN, VWF, YWHAZ

Column: 12014_2020_9304_MOESM2_ESM.xlsx-Control_vs_Patient_Presence-Gene_Name
Caption: serum exosome samples compared to normal control samples were identified with |Abundance Ratio ≥ **2**  Additional file 2: Table S2. List of protein quantification and differential analysis
Genes (90): ACTN1, ADAM10, ALDOA, ANXA1, ANXA3, ANXA6, ANXA7, APEH, ARF1, ATP1A1, ATP1A3, ATP5F1A, ATP5F1B, BPI, CA1, CALM3, CAMK2A, CAMP, CAT, CD82, CDC42, CETP, CFHR1, CFL1, CFP, CKB, CLTC, COL1A1, CPNE1, CTSG, ENO1, F13A1, F5, FCN1, FERMT3, FGB, FTH1, GCA, GGT1, GNAI2, GP1BA, GP1BB, GP2, H3C15, HBD, HBG1, HPSE, HSPE1, ITGA6, JUP, LALBA, LIMS1, MBP, MMRN1, MPIG6B, MSN, MYH9, PARVB, PF4V1, PKM, PLP1, PLTP, PPIA, PRDX2, RAB10, RAB27B, S100A12, SAA1, SAA2, SDCBP, SLC1A2, SLC44A1, SRI, STXBP1, SVEP1, TAGLN2, TLN1, TPI1, TSPAN14, TTYH3, TUBA1B, TUBA4A, TUBB, TUBB2A, TUBB4B, UBA52, UGP2, VCP, XPNPEP2, YWHAQ
